Paper: PMC10924340
Gene lists read by software from the paper's tables and supplementary files (Rummagene). Names were converted to human gene symbols, whatever the organism studied; row order is not kept.

Column: 13075_2024_3292_MOESM7_ESM.docx-0-Human
Genes (8): ANKRD1 CCN1 CCN2 GAPDH IL6 LATS2 SIAH2 YAP1
